Source: Rummagene, which extracts columns of genes from supplementary tables. Genes are given as human symbols even where the study used another organism, and not in the table's order.

Genes (19): ADM, ALDOC, ENO3, GAPDH, HDAC1, HDAC10, HDAC11, HDAC2, HDAC3, HDAC4, HDAC5, HDAC6, HDAC7, HDAC8, HDAC9, HOXA9, MEIS1, PNRC1, TMEM45A
Column: 40364_2023_547_MOESM1_ESM.docx-0-Gene
Caption: so MEN1i is a promising candidate. Herein, we investigated VEN plus MEN1i in KMT2Ar-AML (**supplemental Materials and Methods**)  Additional file 1: Supplementary Information. Materials and Methods, Figure S1-S18. Figure S1. KMT2Ar-AML was sensitive to MI-503. The IC50 of MI-503 in AML cell lines (72 h). Figure S2. MEN1i inhibited the proliferation of KMT2Ar-AML cell lines. (A-C) IC50 of MENis, such as MI-503 (A), MI-403 (B), and VTP50469 (C), in THP-1, MV4-11, and MOLM13 cells (7 days). Figure S3. OCI-AML3 was relatively less sensitive to MEN1i than KMT2Ar-AML. (A, B) The IC50 of MI-463 (A) and VTP50469 (B) in OCI-AML3 and KMT2Ar-AML cell lines (72 h). Figure S4. No significant synergistic effects of VEN plus MEN1i were observed in non-KMT2Ar-AML cell lines. Growth inhibition and synergistic index of VEN plus MI-503 in HL-60, OCI-AML2, OCI-AML3, KG-1, and U937 cells (72 h). Figure S5. VEN plus MI-463 or VTP-50469 also cooperated in the inhibition of KMT2Ar-AML cell lines. (A-B) Growth inhibition and synergistic index of VEN plus MI-403 (A) or VTP-50469 (B) in THP-1, MV4-11, and MOLM13 cells (72 h). Figure S6. VEN plus MI-503 did not influence cell cycle distribution and cell differentiation of KMT2Ar-AML cell lines. (A) Cell cycle analysis for THP-1, MV4-11, and MOLM13 cells after single-agent or combinatorial treatment with VEN and MI-503 (72 h); (B) Cell differentiation was determined by CD11b and CD14 staining in THP-1, MV4-11, and MOLM13 cells after single-agent or combinatorial treatment with VEN and MI-503 (72 h). Figure S7. No significant synergistic effects of VEN plus MEN1i were observed in primary bone marrow MNCs from non-KMT2Ar-AML patients or healthy donors. (A-B) Growth inhibition and synergistic index of VEN plus MI-503 in primary bone marrow MNCs from non-KMT2Ar-AML patients (A) or healthy donors (B) (72 h). Figure S8. Leukemic burden in treated MOLM13 xenotransplantation model. The relative luminescence unit (RLU) value was calculated for indicating leukemic burdens of treated mice (14 days[A] and 21 days[B]). Figure S9. The synergistic mechanism of VEN plus MI-503 was not related to further downregulation of HOXA9 and MEIS1 or disruption of BCL2/BCL-XL balance. (A) The mRNA expression of HOXA9 and MEIS1 in THP-1, MV4-11, and MOLM13 after treatments with DMSO, VEN, MI-503 and their combination (72 h) [two-tailed Student's t-tests; *P < 0.05, **P < 0.01, ***P < 0.001 ****P < 0.0001]; (B-C) The mRNA (B) and protein (C) expression of BCL2, BCL-XL and MCL-1 in THP-1, MV4-11, and MOLM13 after treatments with DMSO, VEN, MI-503 and their combination (72 h). Figure S10. Global transcriptional regulation of VEN plus MI-503 in KMT2Ar-AML cell lines. DEGs in three KMT2Ar-AML cell lines. Figure S11. VEN plus MI-503 specifically downregulated HDAC9. The mRNA expression of HDAC family in THP-1, MV4-11, and MOLM13 after treatments with DMSO, VEN, MI-503 and their combination (72 h). Figure S12. HDAC9 was not consistently down-regulated by VEN  [...]

Paper: PMC10696732
